Paper: PMC2795943
Source: Rummagene, which extracts columns of genes from supplementary tables. Genes are given as human symbols even where the study used another organism, and not in the table's order.

Column: 1753-6561-3-S7-S44.nxml--Nearest_gene
Caption: marker sets, and were also not in strong linkage disequilibrium with any marker. Marker rs**1**  Selected markers known to be associated with cardiovascular-related traitsPCSK9CHRM3APOBLPLABCA1APOA1 clusterLIPCNR2F2CETPAPOE cluster
Genes (10): PCSK9, APOA1, CETP, NR2F2, APOB, APOE, LPL, ABCA1, LIPC, CHRM3
